Paper: PMC8024900 (part 1 of 2)
Source: Rummagene, which extracts columns of genes from supplementary tables. Genes are given as human symbols even where the study used another organism, and not in the table's order.

Column: mmc6.xlsx-TPO_Pre-Fibrosis-Ligand_protein_name
Caption: et al., 2016. Most ligand-receptor interactions were markedly decreased in ThPO-induced pre-fibrosis (Figure 5A; **Table S5**)  Table S5. Ligand Receptor Analysis, Related to Figures 5, 6 and S6
Genes (352): ACVR1 COPA COL8A1 CXCL12 SFRP1 MARCKS RHOA NOTCH1 AXL GPC3 NFAT5 CYTH3 TNFSF11 NFASC PKM SPP1 MAP4K4 NID2 FURIN HAX1 NOTCH2 ADAM15 IL6ST CASK ITGB1 LAMP1 SDC1 MMP14 ITGA5 TNS1 ETS1 APOD DNM2 PRKCA PRKACA TNFRSF1A ACP1 PDE5A PRNP RIGI MME CD9 SDC2 MBP WNT4 P4HB CADM1 ZYX BMP5 TNXB VCAN HSP90AB1 TGM2 RAC3 DAPK3 RDX EXTL3 SFRP4 PSMC2 CDK4 CCN1 MIF CALR LAMB2 IRF1 ANXA4 BCL10 CCN2 HSP90B1 BMP1 PDGFA BSG RELA IL12A ADIPOQ PFN1 EFNB1 PPIB ABCA1 EDNRA ANXA5 JAM3 MYL9 SOD3 PTP4A3 DCN PDPK1 ACTB CD44 TIMP1 PTPRA PDIA3 GADD45A S1PR1 ARHGAP5 CD34 IGFBP3 SPARC C3 PSMD6 CSF1 ITGA9 MYL12A BCL2 ITGA11 TUBB4A CXCL13 CDC42 GSN FLNA PTPN1 VCAM1 BLVRA PSMD3 CYBB PTN FGF7 ACKR3 COL1A2 STAT3 NFKB1 RPN1 PRKCZ HSPA8 ITGB5 THBS2 EFEMP2 LRPAP1 IGFBP4 CANX TNFSF12 LPL PSEN2 ICAM1 TGFBR1 RPS3 GSK3B FZD1 THBS1 CLDN1 LAMB1 PTEN UBB DDR1 ARPC2 ARHGAP6 PPP1CA COL11A1 CD151 TXN ACTG1 CAPNS1 CD47 PDGFRA PTK2 LAMA4 LFNG CDK5 CCND1 IFNGR1 ENG NRP2 ENAH B2M PDIA4 MMP13 SDC3 APOE THBS3 PARD3 ACTN1 GJA1 IFNAR1 PSMC4 GPC1 DAG1 PSMA5 SMPD1 COL2A1 IGSF11 LRP6 PSMB7 SERPING1 GPI RPS27A PKD1 MAPT RPSA TUBB PROS1 SLIT2 PPP2CA PSMC3 APP VASP RAC1 ANGPT2 TNC AGT NCAM1 ANGPT1 NF1 BMPR1A VEGFA GPR37 ANXA1 MYOC PSAP VEGFC ID1 IL15 CXCL10 VIM HSPA5 NCK1 TGFBR2 FGFR1 MAPK1 GAA PSMB1 MPDZ MDK ADAM12 GNB2 CFLAR COL5A1 CEBPB SEMA7A CAPN2 WASL TNFRSF21 RYK MYH9 TIMP2 SOD1 GNAS GNAI2 CTNNB1 ANXA2 PSMA2 CYB5R3 PABPC1 PRKAR1A CDH2 PTPN12 PSMD2 PTK7 CYFIP2 MAGI1 IL1RN ITGAV UBC TUBB4B CSK ATP1A1 FGFR2 FN1 PSEN1 CSRP1 SNAI2 PIK3R1 HSP90AA1 HSPG2 NCSTN CX3CL1 COMP CTTN CFL1 IQGAP1 ADCY6 FHL2 MAPK8 PIP5K1A MSN CTNNA1 ADAM10 KITLG LASP1 ABI1 TNFRSF1B TFPI ROCK2 EFNA5 CCS IGF1R WNT5A CASP8 PSMD14 NID1 NTN1 COL3A1 NGF FAP JUP IRS1 FZD5 COL5A3 ITGA1 PDGFRB TGFB1 MMP2 KDM1A DDR2 IGF1 EGFR COL6A2 NRP1 LBP PIP4K2A LOX SDC4 VCL ROCK1 SOCS1 JAG1 HRAS ILK ADRB2 SYNPO PAK1 KRIT1 VCP LRP1 COL4A2 ARF1 SHC1 SMAD7 CTSK COL6A1 SERPINE2 ACTN4 ANGPTL1 COL1A1 IBSP GIT2 KLF4 F3 AGA IL1R1 BMP4 COL6A3 PAK2 SDCBP ACVR2A LAMC1 CSNK2B COL4A1 EDIL3 SH3KBP1 CAV1 COL5A2 PTPRD

Column: mmc6.xlsx-TPO_Pre-Fibrosis-Receptor_protein_name
Caption: et al., 2016. Most ligand-receptor interactions were markedly decreased in ThPO-induced pre-fibrosis (Figure 5A; **Table S5**)  Table S5. Ligand Receptor Analysis, Related to Figures 5, 6 and S6
Genes (410): MSN COL5A1 GSK3B VASP CD44 PAK2 FBLN5 IGF1 IL15 CCL11 LPL ITGA5 TGFBI PCOLCE GJA1 MAG PSMA5 CORO1B ASAH1 ADAM15 NOTCH2 LPP CXCL12 PSAP CTNNA1 ILK COL13A1 MAGI1 ENAH EFEMP1 TUBA1B KTN1 DAPK2 GNB2 PSMB7 COL6A3 PAK1 LFNG SMO MAPT NID1 IL1RN ROCK1 HSP90AA1 IBSP CAPNS1 JAM3 FKBP4 RPS27A HSPA8 CCN2 RYK ARHGAP5 HSP90AB1 CLU PTK7 FGFR2 ANXA5 UBC ARF1 ECM1 ATP1A1 OSTF1 TNIP1 FBN1 NFKBIZ HRAS HSP90B1 PSMD1 VCAM1 ABI2 ITGA9 MIF ARHGEF12 CDK4 ABI1 PLA2G12A COL2A1 HES1 SERPINF1 COL5A2 NCK1 NOTCH1 IGF1R CIB1 ENG TNFRSF1B CSF1 B2M PKD1 PSEN1 GPC1 CDH11 IFNGR2 VEGFA SLC3A2 APP GAB1 LOX PRKAR1A MAGED1 BMPR2 FZD4 GNAS MFGE8 SPP1 NCAM1 NFKB1 COL6A2 LIFR COL5A3 EDNRA NCSTN PTH1R PDGFRB BMPR1A IRF2BPL MAPK1 MMP2 PTPRA CFL1 TNS1 TGFB1 CD83 THBS1 IGFBP4 ACVR1 FLNA PTK2 PIP4K2A LIN7C ETS1 SMC3 PTPN12 PHB2 TRIP6 TNXB MYL12A EGFR WIF1 IL7 SDC4 STAT3 WNT5A TUBB4B GPC3 RHOA TUBB CCND1 ITGA1 COL14A1 ATP6AP2 CXCL13 CHFR PSMA2 UBB ZYX DCAF1 PDIA3 SPARC SOD1 COL3A1 SFRP4 VEGFC SH3KBP1 PSMC2 PPP1CA ANGPT1 CYFIP2 PPP2CA MYL9 FAT1 DCN TNC CLDN1 TNFRSF1A PTN RGCC CTSB TIMP3 ANGPTL4 CAPN2 PSEN2 LGALS1 PDIA6 UBA52 CXCL16 PSMC3 IFNAR1 TGFBR3 PIK3R1 ADIPOQ ENPP2 NUDT16L1 IFNAR2 PTEN RAC3 FGFR1 PSMC4 IL6ST BCL10 CSRP1 PSMB1 HM13 EFNA5 BSG FGF7 COL1A2 BAIAP2 RPN2 GHR COPA FURIN IQGAP1 MBP YBX3 FBLN1 NF1 TNS2 GSN CD47 COL4A2 COL6A1 MFAP5 ID1 ITGB5 PDAP1 AQP1 ANGPT4 MYH9 NAMPT F3 PRKCZ ADIPOR2 ACTN1 ACTB LAMC1 WNK1 RUNX3 PRKCA PALLD JUP CALR SEMA7A ADAMTS1 COMP IGSF8 RELA IL12A ADAM9 CTSK HSPG2 LAMB1 POSTN MFAP2 GADD45A DLC1 ICAM1 NISCH DYNC1H1 WNT4 DDR2 KIFAP3 JAG1 ACKR4 MYLK ITGAV BMP1 PKD2 PARD3 SSH1 COL1A1 CDH2 VLDLR PSMD3 PRKACA SDC1 ANXA1 IRF1 PLXND1 MMP13 PTPN1 VSIR CAV1 KEAP1 TRPM7 MBTPS1 VCL CTNNB1 AMFR BAD EFNB1 ACVR2A ANTXR1 NRP2 MINK1 MTDH GAS6 LAMB2 LEPR TIMP1 IGFBP3 CASP8 KITLG CDC42 LRP1 MAPK8 SRCIN1 C2 LGALS3 SDC3 THBS3 FZD5 TGFBR1 PDGFA FN1 RAC1 IRS1 LGALS3BP SFRP1 HSPA5 THBS2 CSK CX3CL1 C1QBP ASAP1 PARD6G DAG1 SDC2 HFE P4HB EFNB3 COL11A1 NOTCH3 ACP1 CYTH2 ADIPOR1 TGFBR2 RPSA NGF MANF FZD1 DNM2 PRDX1 FHL2 RDX DDR1 BGN PFN1 RSPO3 PDE4D ITGB1 COL15A1 RPS3 MMP14 RARRES2 ADRB2 AXL TFPI FERMT2 MDK OSMR LTBP1 MME TLN1 LASP1 RGMA PKN2 PKM GRN CD81 CTTN ANTXR2 ADCY2 AIMP1 PDPK1 S1PR1 TIMP2 PLTP TGM2 HSPD1 CD151 LAMA4 MARCKS PSMD2 PDGFRA PIP5K1A CADM1 BCL2 RSPO2 AGA ITCH SHC1 PTPRS PSMD6 CDK5 ACTG1 VIM VCAN PAPPA ITGA11 PRNP TUBA1A GNAI2 CSNK2B CLDN10 CD9 PPIA NDEL1 GIT2

Column: mmc6.xlsx-TPO_Fibrosis-Ligand_protein_name
Caption: et al., 2016. Most ligand-receptor interactions were markedly decreased in ThPO-induced pre-fibrosis (Figure 5A; **Table S5**)  Table S5. Ligand Receptor Analysis, Related to Figures 5, 6 and S6
Genes (405): COL11A1 SLIT2 ITGAV NID1 TNFRSF21 IRF1 ATP2B4 CD34 LAMA2 ACKR3 MCOLN1 NOTCH2 NCAM2 THBS3 TUBB COL5A1 NEDD9 RELA SNCA GPI KRIT1 PRNP IRS1 ROCK2 BMP1 MMP2 NFAT5 VEGFA VCAN ARHGAP6 STAT3 CDK5 MAPK1 CAPN2 MAP4K4 ACP1 ENG MME SSH1 AXL LGALS3 HSPA8 CD151 COL6A3 UBC NFASC BCL10 TIMP2 FGF1 SHC1 LGALS1 ARHGAP5 NEO1 ID1 GRN MARCKS TNFSF11 VEGFC LBP MIF SERPINE2 PKM CSNK2B THBS2 CDK4 ILK PSMB7 ACTG1 TIMP1 COL3A1 COL1A1 PDGFRA NTN1 PSMC3 VCAM1 CDON F3 ACTB GRB2 ACTN4 DAG1 IL1R1 PTPRM PLAT PRKCZ LAMP1 COL5A3 CX3CL1 NGF TNXB CRK THY1 EXTL3 LRP6 MDK VIM FURIN VCP HRAS CCN1 THBS1 BMP5 SOCS1 B2M PRKCA CTNNA1 IL6ST RPN1 APOD CDC42 COL5A2 ANXA5 FN1 FLNA ZYX GIT2 TUBA1B ADAM10 CALR ATP1A1 COMP PSMA5 FZD5 ANXA2 WNT4 GPC3 APOE WASL SEMA3C GPR37 CYFIP2 SOD1 KLF4 CADM1 PPP1CA CYB5R3 CAPNS1 EDIL3 IFNGR1 PTP4A3 TGFBR3 SPTLC1 FHL2 HSP90B1 CTNNB1 RPSA MAPT PSMC4 IL18 APP SFRP4 CSF1 EFNB1 TJP1 PKD1 FGFR1 EFNA1 PSMD3 PPIB MAGI1 TGFB1 ARPC2 CTNNA2 PPP2CA CAT NFKB1 ABL1 DOCK1 LRPAP1 VTN LRP1 PTK2 EFNA5 SDC2 CLDN14 PARD3 ANGPTL1 FAS IGF1R ITGA1 P4HB PROS1 BCAR1 IBSP MYH9 CTSK ITGB1 HSPA5 PTPN12 GNAS PSMD14 COL1A2 PTPRZ1 NCSTN PDIA3 PLXNA2 TNC LAMB1 CANX ZFP36L1 MYL9 NF1 COPA TNFRSF11B ABI1 ACVR1 TGM2 PRKACA CTTN PTEN ANGPT1 GADD45A ACVR2A RGMB NCK1 JAM3 PRKAR1A PSMC2 CD47 CLDN1 ETS1 EFEMP2 SDCBP ADAMTS4 SDC3 CFL1 SNAI2 VASP DUSP3 S1PR1 SH3KBP1 ADRB2 RAC1 PTK7 PTPN2 BAMBI LPL JUP RDX CXCL12 AGA NID2 SOD3 DDR1 BSG IGF1 ICAM1 DLG1 MYL12A GPC1 LRP5 PIK3CA NRP2 ENAH TYRO3 COL2A1 COL4A1 DAPK3 EGFR COL4A2 LAMA4 UBB DCN CBL ITGA11 IQGAP1 ROCK1 PDE5A MPDZ CYTH3 SERPING1 CDH2 CD44 LFNG ADIPOQ PSMA2 CDIPT CD63 SDC4 ARF1 SPP1 PSAP ITGB5 PGF FGFR2 RYK ADM RPS27A PABPC1 SFRP1 APC TGFA PTDSS1 FGF7 SPARC HSPG2 PTPRA CD9 RSPO2 LAMB2 SVIL CCS CAV1 SEMA7A AKT1 IL15 TGFBR2 TXN HEPACAM TNFSF12 SMPD1 CLDN10 RUNX3 IGFBP4 PAK2 ADORA1 PTCH1 C3 MMP14 PTN TUBA1A SYNPO TNS1 IGFBP3 MSN RECK PIK3R1 COL6A1 ANGPT2 PSEN1 SDC1 NTRK2 PIP4K2A HSP90AA1 TUBB4A BMP4 CEBPB PTPN1 ITGB4 PDGFRB TFPI CCN2 PDGFA ABCA1 RPS3 GNB2 AGT LAMC1 CFLAR PAK1 PTPRD TUBB4B PALS1 ACTN1 ITGB8 SMAD7 GNAI2 GSK3B IL1RN MMP13 ANXA1 CDH15 CCL25 BCL2 PDIA4 CDK6 LOX NCAM1 PSMD6 HSPB1 APLP2 HSP90AB1 PSEN2 VCL YBX3 RHOA PSMD2 MBP MAPK14 GSN KITLG BACE1 ITGB1BP1 CSRP1 FZD2 SORT1 TNFRSF1A FZD1 LASP1 IFNAR1 PFN1 JAK2 HAX1 JAG1 PSMB1 LGR4 CXCL10 NRP1 DDR2 EDNRA COL8A1 PTPN11 GJA1 DNM2 COL6A2

Column: mmc6.xlsx-TPO_Fibrosis-Receptor_protein_name
Caption: et al., 2016. Most ligand-receptor interactions were markedly decreased in ThPO-induced pre-fibrosis (Figure 5A; **Table S5**)  Table S5. Ligand Receptor Analysis, Related to Figures 5, 6 and S6
Genes (481): PFN1 CD81 BAIAP2 HSPD1 ANXA1 SEMA7A TNFRSF1A RUNX3 IL15 PAPPA ITGB4 ATP6AP2 DLG1 PTPN1 IRF1 CDC42 MAGI1 GPC1 JAK2 MAGED1 CRK F3 UBC ECM1 ACTG1 COL6A2 LIFR VLDLR TRIP6 COL5A3 TSC1 EGFR RPSA POSTN PSMC2 ILK RHOU ANXA2 DYNC1H1 SRCIN1 VTN COL18A1 KITLG SPARC PIK3R1 ADIPOQ TIMP2 GJA1 CSRP1 SEMA6A LGALS1 CYFIP2 TUBA1A COMP MYL9 ARHGEF2 NOTCH2 IGFBP4 C2 VIM FBLN1 FKBP4 THBS2 VASP UBA52 EFNB1 APP OSMR HSP90B1 SHC1 WNK1 TFPI COL13A1 JMJD6 IQGAP1 ANGPT4 OMD HOXA7 RELA EDNRA IMPA1 PKN2 ICAM1 RSPO3 ASAH1 PPP2CA LTBP1 CYTH1 JUP THBS1 CCN2 MAPT IGFBP3 GIT1 ADIPOR1 KIFAP3 SDC2 GNB2 CD9 MAG PRKACA SPP1 CBFB FERMT2 STARD13 LOX PSMB1 ADAM9 CDK5 ACP1 CX3CL1 MBP ANXA5 ROCK1 APC ITGB5 PSMD3 PAK2 PSAP ENG FGF1 IRS1 CDH10 DNM2 NCK1 COL3A1 TNS1 GAS6 BGN PTPRZ1 PTPN12 GHR RPS27A ADRB2 ZYX ACVR1 CD47 RPN2 SLC3A2 PSEN2 FGFR1 ITGB3BP PLXND1 PAK1 CLU FN1 APLP2 ENAH PSMC4 ATP1A1 MAPK1 LGALS3 IRF2BPL UBB HSP90AB1 AXL FZD1 SOD3 HSPA5 BCL2 TUBA1B ITGA1 IL18 STAT3 HRAS BMPR2 EFNA5 RYK ANGPT1 MAPK14 ADAMTS1 RGCC LASP1 PRKAR1A COL14A1 NOTCH3 TNFSF11 ARF1 APOE PIK3CA HFE DDR1 CLDN14 IL6ST FGFR2 PTPRS PLEC MSN SSH1 PDE4D JAM3 S1PR1 VEGFC RHOA IGF1R CDK4 NF1 VCAM1 PTK2 PKM FHL2 MMP13 LAMA4 ZFP36L1 DST PIP4K2A GIT2 PALLD GSK3B RGMB HM13 B2M IFNAR2 TGFBR2 MANF PDGFA SH3KBP1 CTNNA2 PTPRG PDIA3 CSF1 TGFB1 HSPA8 FZD2 VCAN PDGFRB CLDN10 ID1 MFAP5 COL6A3 FZD5 OSTF1 GPC3 WIF1 CD151 LPP NDEL1 NEDD9 TUBB KEAP1 PALS1 PTPRA ASAP1 WNT4 NISCH TNC ILKAP SEMA3C ADM MMP2 ABL1 MME CDH2 RAP2B GNAS BAMBI BMP3 CAT PTPRK PTN C1QBP CORO1B MINK1 PTK7 SMO PARK7 CLDN1 GNAI2 PTPN11 LPL RPS3 HES1 FLNA GAB1 CDON ADIPOR2 TYRO3 SERPINF1 LGALS3BP MDK ITGB8 CAPNS1 ARHGEF12 NCAM1 PSMB7 ACTN1 LAMB2 VEGFA DUSP10 TLN1 TSPAN12 IL1RN PPIA SFRP4 ANTXR1 CTSK GSN NFKB1 VCL PKD1 ITGB1 TRPM7 PSMD2 PSMA2 DLC1 COL2A1 MTDH EFEMP1 FURIN IBSP PRNP IFNGR2 FAS NTRK2 AMFR COL15A1 CTNNB1 NRP2 ETS1 ARHGAP26 HSPG2 LEPR ABI1 AGA NCSTN CYTH2 COL11A1 FRK AQP1 PDGFD FBLN5 LAMB1 COL5A2 PSMD6 FGF7 PDGFC ACKR4 IGF2R PEAK1 ACTB LAMA2 COL6A1 PARD6G EFNA1 IFNAR1 ITCH ADCY7 CAPN2 HSP90AA1 LRP1 RARRES2 CBL LBR ABI2 ACVR2A TUBB4B CDK6 CFL1 PSEN1 BACE2 BMP1 KLK6 IGSF8 YBX3 BSG SDC1 PSMC3 DOCK1 COL1A1 CALR PRKCA NUDT16L1 PCOLCE SFRP1 CTNNA1 MYH9 IGF1 FBN1 SOX2 ADAM15 THBS3 CADM1 PARD3 TUBB4A BAD GADD45A TGFBR3 RGMA PDCD6IP BCAR1 NME2 GRN SDC4 CDH11 AKT1 CSNK2B PTH1R GRB2 COL4A2 MIF HSPB1 PDIA6 ARHGAP5 RDX NID1 DAG1 LAMC1 TJP2 PTPN2 PPP1CA TGFBI DDR2 SOD1 NEO1 IL1RAP ANTXR2 SMC3 P4HB ADCY2 TNIP1 FAT1 PKD2 TNXB ANGPTL4 PDAP1 SORT1 PSMA5 SLK PRDX1 CXCL12 ENPP2 HEBP1 AIMP1 MYL12A COPA ELMO1 DUSP3 EFNB3 NGF DCN COL1A2 RAC1 CXCL16 TIMP3 CTHRC1 DAPK2 MAGI2 CAV1 PGF KIDINS220 PHB2 JAG1 PRKCZ ADORA1 TPCN1 CIB1 LGR4 CD44 ITGAV PTEN COL5A1 PDPN KTN1 CEBPB RSPO2 CTSB TJP1 MFGE8 PDGFRA MMP14 TIMP1 IL7 SNCA MARCKS BACE1 PSMD1 TGFA ITGA11 CTTN LFNG TGM2

Column: mmc6.xlsx-JAK2v167F_Fibrosis-Ligand_protein_name
Caption: et al., 2016. Most ligand-receptor interactions were markedly decreased in ThPO-induced pre-fibrosis (Figure 5A; **Table S5**)  Table S5. Ligand Receptor Analysis, Related to Figures 5, 6 and S6
Genes (313): RHOA VEGFA CAPNS1 WASL ANGPTL1 VEGFC NGF COL4A1 PDIA3 HSPG2 SHC1 CSNK2B PTPN1 PKM SLIT2 CTSK SDC4 ICAM1 CSF1 SMAD7 CTNNB1 SNCA AXL NID1 THBS2 EDIL3 VCP PTPRF SMPD1 GNB2 VTN PALS1 VASP ILK TGFA TUBB4B NCK1 PIK3R1 LBP THBS1 ARF1 AGT LRP1 PPP2CA CDH2 MARCKS PROS1 MMP14 STAT3 MCOLN1 TUBA1B NRP2 ROCK1 LOX ACTN4 MBP IRS1 FZD5 CDC42 FGF1 PLPP3 ID1 YES1 ADAMTS4 IL6ST FURIN CLDN14 LGALS1 PSEN1 AGA TUBA4A DAPK3 COL6A3 TFPI ITGB4 CDK5 ACTG1 GRN HSP90AB1 MMP13 MME SH3KBP1 S100A8 ACTN1 PABPC1 IGFBP3 CD151 JAM3 FN1 BCL2 JUP PSMC4 NCSTN GNAS RDX SVIL PRKCZ RPSA TGFBR1 SDC1 GSK3B SERPINE2 PSMD14 HSPA5 NRP1 DCN PGF SORT1 TGFB1 PTCH1 ITGB1BP1 TNFSF12 PRKAR1A ITGAV COL1A1 PTPRA PKD1 SDC3 S1PR1 RUNX3 LFNG MYL12A CADM1 TUBB4A MYH9 PSMA2 BACE1 TNFRSF1A CYB5R3 PRKACA COL5A3 NOTCH2 PTPRD TIMP1 LGALS3 CXCL12 ACTB COL3A1 TXN COL1A2 FLNA SDCBP ITGB5 MDK CFL1 COL4A2 DDR2 PPP1CA NF1 SNAI2 ADORA1 MSN F3 SERPING1 TUBB PTPN12 COL6A2 CTNNA1 LAMC1 RPS3 ZYX C3 PIP4K2A CLDN10 PSMC2 COL11A1 PSMD2 CEBPB SDC2 FGFR2 IGFBP4 PLXNA2 EGFR TJP1 CYBB NCAM1 PFN1 KLF4 UBC HRAS CANX CSRP1 THBS3 TUBA1A SFRP1 IL1R1 SOD1 DNM2 PSAP LASP1 ANXA5 HSP90AA1 LRPAP1 KITLG RYK SFRP4 LAMB1 BLVRA PRKCA GADD45A LRP6 RPN1 CDK4 COL5A2 PSMC3 PSMA5 JAG1 CYTH3 CXCL10 PDGFA GSN FAS PTPN11 DOCK1 TYRO3 ANXA2 PDGFRB COL6A1 MAP4K4 B2M COPA VCAM1 CD44 CRK HAX1 UBB GNAI2 ACP1 ROCK2 MYL9 RPS27A ACVR1 PAK1 CD34 BMP4 SOCS1 PTEN VIM LPL RARA HSPA8 PDGFRA IFNGR1 LAMB2 PPIB APP PSMB1 ADIPOQ HEPACAM PSMD6 PTN ITGB1 CD63 IL1RN EDNRA RAC1 SEMA7A APLP2 APOE CTTN BMP1 MAPT VEGFB IQGAP1 ATP1A1 SPARC IGF1 FGFR1 PDIA4 TNC ANXA1 GJA1 PAK2 FGF7 GRB2 EZR TNFRSF21 PSMB7 EFEMP2 IGF1R PRNP TIMP2 CCN1 CCS TRPC1 SPP1 FZD1 ATP2A2 MPDZ GPI APOD DDR1 EFNA5 ADAM10 COL5A1 FGFR3 MAPK1 P4HB HSPB1 ARPC2 CCN2 HSP90B1 CD9 CALR NFAT5 PSMD3 VCAN APC COMP ENAH MMP2 GPR37 NFASC

Column: mmc6.xlsx-JAK2v167F_Fibrosis-Receptor_protein_name
Caption: et al., 2016. Most ligand-receptor interactions were markedly decreased in ThPO-induced pre-fibrosis (Figure 5A; **Table S5**)  Table S5. Ligand Receptor Analysis, Related to Figures 5, 6 and S6
Genes (382): MBP CD81 PSAP ARHGEF2 CYTH1 PDGFRB AXL TJP2 PEAK1 RSPO2 GNAS PCOLCE SFRP1 GIT1 F3 PSMA5 SH3KBP1 CRK IGF1R SDC2 KEAP1 AMFR TUBB TUBB4B COL3A1 CD47 CCN2 CD9 P4HB LFNG MIF SLK RAC1 LGALS3 ADIPOR2 FBLN5 DDR1 PSMD6 PDGFA ACTB RDX FZD1 DLC1 SHC1 PARD6G HSPA8 HES1 PSMA2 COPA IGFBP4 SFRP4 PRNP LOX MDK VEGFC ANGPT4 ECM1 DNM2 CDK6 HSP90B1 EFNA5 PSMD3 COL5A3 SDC4 SEMA6A ANTXR1 IFNGR2 NOTCH2 B2M SOD1 MFGE8 VCAN SDC1 PHB2 PALS1 MARCKS CLDN10 SPP1 ACP1 ACTN1 THBS1 PRDX1 ATP6AP2 HSPA5 GRB2 ACVR1 CD44 KTN1 MYL12A TIMP1 CIB1 FERMT2 RARRES2 SNCA BAD MAG MYL9 TRPM7 PDIA6 ID1 LRP1 EZR CSRP1 PSMD2 FHL2 GHR ENPP2 HRAS EDNRA CORO1B SPARC CTTN ASAP1 MMP14 CBFB IRS1 PSMC2 SMO IL1RAP COL13A1 PRKAR1A CDK5 ENAH ITGB5 COL1A2 ARHGAP17 GADD45A UBA52 ILKAP PSEN1 VCAM1 EFNB3 CDH11 LGALS1 GNB2 ADAMTS1 RPS27A TIMP2 PKD1 ITGB1 ORAI1 RPSA CTNNA1 ENG ADIPOR1 UBA1 PRKCA OSMR PLXND1 HSP90AA1 KIFAP3 HSP90AB1 WHAMM NGF ADIPOQ LAMA4 LAMB1 MYH9 ACTG1 KLK6 CD151 ARHGAP5 KITLG COL6A1 SLC3A2 FGFR3 FAT1 GPC1 WNK1 COL6A2 CXCL16 PPP2CA IGSF8 UBC SERPINF1 PARK7 HFE RHOU PDAP1 PDGFRA FGF1 JUP NID1 DYNC1H1 THBS3 PTN BGN TGFA PAPPA APLP2 ILK DUSP3 DDR2 COL5A2 HSPD1 PKM RARA EGFR GRN UBB TUBA1A RGCC HSPB1 LIFR DCN PDPN MBTPS1 MAPK1 PALLD PTPRA RYK FN1 THBS2 CSF1 APC APP IL7 MMP13 MAGI2 S100A11 PSMD1 VLDLR ITGAV TFPI JAM3 ROCK1 NF1 ANXA5 RGMA LASP1 PRKACA NCSTN PAK1 DAG1 CDH2 ANXA1 CDC42 HSPG2 LGALS3BP NME2 COL6A3 NRP2 EFEMP1 ASAH1 LAMC1 ITGB4 TNC TGFBI FGFR2 CXCL12 ATP1A1 BAIAP2 TUBA4A PARD6A DOCK1 HM13 SORT1 SEMA7A ZYX CSNK2B IGF1 PRKCZ ARHGEF12 PTPN12 MMP2 IQGAP1 JAG1 VTN BACE2 PTEN GSN CALR IL1RN LRRC4B PLA2G12A GJA1 GNAI2 RPS3 NOTCH3 FZD5 NCAM1 ANGPTL4 PKN2 VIM CDK4 LPL TGFB1 SRCIN1 TLN1 PSMB7 FBN1 IL18 FBLN1 TNFRSF1A TIMP3 VEGFB TYRO3 MSN BSG PLD1 MFAP5 RHOA PTPN11 PPP1CA GAS6 YES1 AIMP1 PIP4K2A IL6ST BMP1 COL1A1 GAB1 CTSB PFN1 PSMC4 ARF1 MAGED1 VASP YBX3 C1QBP BCL2 GIT2 PGF TGFBR1 LEPR TPCN1 TJP1 TSC1 OSTF1 TUBA1B CFL1 PIK3R1 S1PR1 FLNA MAPT TRPC1 LPP FGFR1 RPN2 EFNB1 ADORA1 STAT3 PAK2 WIF1 BMPR2 CLU PTH1R COL15A1 COL4A2 TGFBR3 PDIA3 LTBP1 TUBB4A PSMC3 BACE1 DST LAMB2 PSMB1 RSPO3 MANF IBSP FGF7 IRF2BPL COMP ADCY2 PPIA DAPK2 FURIN IGFBP3 NUDT16L1 CYTH2 CTNNB1 ITCH ICAM1 GSK3B TRIP6 VEGFA CADM1 PKD2 FAS ELMO1 CAPNS1

Column: mmc6.xlsx-Human-Ligand_protein_name; mmc6.xlsx-ligand_human_ranking-Table_description
Caption: et al., 2016. Most ligand-receptor interactions were markedly decreased in ThPO-induced pre-fibrosis (Figure 5A; **Table S5**)  Table S5. Ligand Receptor Analysis, Related to Figures 5, 6 and S6
Genes (767): ANXA2 EZR SDC1 IL3RA CSK PSMD14 NCR3 VIM PARVA TRAF5 COL6A2 DLG1 MAD2L2 S1PR1 RAB13 POP1 SPTA1 ITGAV PRKCI PSEN2 BCL10 CXCL14 THBS2 TNFRSF17 LRPAP1 HSP90B1 NPPC KLRD1 EPHB6 CD72 PXN ITGAM ARF1 NRP2 WNT5A MAP2K5 GADD45A COL16A1 FCER1G ICAM1 SRGAP2 CDC42 CD5 NME1 PLEK PPBP RPSA ADM WASL AVP ZG16B HSP90AA1 PLAT CD8A CLDN3 CD55 HSPA2 HSP90AB1 PTPRM SERPING1 RYK ARHGAP32 BCL2 RECK PECAM1 BCAR3 CIITA BCL6 TNFRSF13B AIFM1 CASP3 CALR LAMB1 AGRN CEBPB OSM CXADR CCND1 CCL23 PIK3CA EFNB1 IL10RB SRC BMP5 KITLG PTK2 SMAD7 PSMC2 ADAM12 CD44 PTPRE TGM2 CAV1 CCL4 IGFBP3 CD3E KLRC1 YBX3 ADA NBN MAPK8 ACHE IDS GALNS CBL B2M CYB5R3 RAP2C CTSD SELP NF2 GRB2 HSPG2 EREG RHOD FCER1A C1QB C1R CYFIP2 SFRP2 STK10 TYMP PTPN2 VSTM1 XRCC6 DTX1 CTSS NOTCH3 PSMD1 CD63 NFAT5 DCN GNAZ APOC1 PALS1 ANGPT1 BDNF USP6 MMP2 LPXN PTPRC SUMF1 IRAK1 SRF BSG GSK3B RSPO1 CD79A ANXA5 GPI CD34 TUBA4A MPO RDX F11R KAT7 PLCB2 PRKACA CXCR4 CD14 TUBA1B PKD1 VEGFC GPLD1 ABI1 FAS ICAM2 PSMA2 IGFL2 IFNAR2 GAPDH ADRA2A SERPINA1 IL7R SMPD1 ZYX FGFR1 MAP3K8 LIFR COL1A1 PRKAR1A PPFIA1 RAC3 SDCBP CD4 C4B NPY IGF1R MAP2K2 ROCK2 UBB EPHB4 CAPN1 LTBR CDIPT NPPA HMOX1 PSMD6 KLF4 ACTN4 MALT1 DDR2 ID1 IRS1 TUBB PPM1F HSPB1 MAPK14 ARPC2 NEDD9 CRK IL15 GHR CTSB SOCS5 SMAD3 NCKAP1L IGF2 TRIO CXCL8 TRAF3 PRKCD MDK APOE CTSC AXL CCL5 ATP2B4 RAPGEF1 TIMP1 TFRC ATP1A1 ESAM SLPI TESK1 JAM3 PAK2 ZAP70 CD3D ITGB4 VCL KLRB1 CEACAM6 SPP1 ITGB7 INPPL1 PTPN1 TFPI COL11A2 PRTN3 ENO2 COL5A3 MST1 HES1 ASAP2 CST3 GNS GNAS CTNNB1 COL6A3 RHOA IFNGR1 SORBS3 MYH9 MET S1PR2 CD6 CALM3 SIRPA PSMD3 ADAM17 FLOT2 PFN1 CSNK2B DLK1 GZMB EFEMP2 ITGA1 MSN GDF11 AQP1 CD40 PTP4A3 FCGR2B BYSL CCR7 STIM1 CD99 ACTN1 RARA MYL12A ADAM10 ARVCF LASP1 PIK3R1 MMP14 IL2RG CES2 KDM1A ERBB2 FHL2 LAMB2 IGFBP4 SORT1 GRAP2 CXCR3 CD2 HLA-E NUP62 PPARA ROCK1 COL18A1 PEBP1 TGFB1 FGF2 CTNND1 MYL6B KDM6A HP NCSTN ZP3 LBR PSMC3 BMP4 FZD6 DAPK3 ARG1 HLA-F COL4A2 CYLD BTLA MARCKS BGLAP FYN PTK7 IL4R PDGFRA CFLAR CD47 FGR RIPK2 ARSA ENO1 DNAJB6 ALDOA SNCA LRP6 CALM1 GSN RAC2 PRKCQ CDH2 FBN1 COL11A1 TNF CD9 FBLIM1 CDK4 CLDN5 GP1BA CLDN7 BCL2L11 KRIT1 CD8B MAP4K4 DNM2 PSMB7 CTLA4 ITGB2 MYL9 SH3KBP1 FCGR3B PPP2CA GRN CASP4 PPARD FADD C1S SOS1 IQGAP1 THY1 TGFBR1 ACTG1 PDPK1 JAK3 PRKCA ARSB LYN UBC CASP8 ALOX5 RUNX3 FTH1 F13A1 ITGA6 PSMD2 CFL1 SYK ITGA2B PARVB PYGL INHBA HRAS CAP1 FZD5 LTF AHSG COPA SLC3A2 JUP DDX3X FCER2 YES1 GNAI2 CTSK PAK1 PVR THBS1 PARD3 HSPD1 NRG1 ITGA10 LGALS9 CLDN11 PGLYRP1 P4HB CXCR6 S100A12 ACP1 SDC4 ICAM4 TJP1 ITGA4 PTPN12 COL5A1 GAB1 HSPA1B CR1 IL1B NFKB1 IGF1 PSMC4 PABPC1 COL8A1 S1PR4 CFH JAK2 CEACAM8 FLT3LG MERTK CSTA CRH TNS1 ITGAE TNFRSF1A FCGR3A ITGA5 GNB2 CLDN15 MAPK7 RPS27A STXBP1 PARVG CD74 SERPINE2 NRP1 APP BCAR1 TXN SLC9A1 CORO1A BMPR2 RELL1 CTSG RB1 S100A9 CXCL2 SHC1 RPS3 ABCA1 TES LIMK1 PLXNB2 PLAUR APOD ARL2 RELA KCNH2 STAT5B HGF DYSF LCK RIGI MBP SSH1 STAT3 GH1 ARHGAP6 PTK2B PSEN1 TNFSF12 ICOSLG C5 LRP5 VCAN COL9A2 F3 NT5E HSPA8 IL1R1 ALPL LAMP1 THBD CYTH3 TNFRSF1B COL4A1 PTPN11 APOA1 CD160 PDIA4 ITGB1BP1 CFD MFNG APRT CDK5 ZFP36L1 VAV1 VWF PF4 CD46 IL1R2 PLA2G6 MUC1 DAG1 PIK3CB AGA FN1 PIK3CG ANXA4 HAX1 TRAF2 ICAM3 CX3CR1 TIMP2 SERPINE1 CD151 SPN PYGB C1QA SORBS1 RPS2 GAL PELI1 VEGFA SOD1 GSTP1 PF4V1 LCN2 ENAH SFRP4 FLOT1 ARHGAP5 TNXB CAPN2 WNT5B COL6A1 CDH1 ILK IFNAR1 ETS1 PDLIM1 CASP7 PPP1CA PIP5K1A CCS TUBB4B LRP1 MYH11 HLA-DRB1 APLP2 GPC1 NTRK2 FGF7 HLA-B CALM2 EPCAM NCAM1 PTPRD ITGB5 NF1 ITGA11 APC HMGB1 IL6ST GIT2 PARK7 PTPRF SVIL EPOR COL14A1 APAF1 IDE S100A11 AKT1 SPARC LAT POMC RUNX1 HLA-DRA PDIA3 NUCB2 GZMA FZR1 LGALS3 GATA1 COL3A1 VCAM1 HSPA5 A2M TGFBR2 ADCY7 CCL18 F2R ANXA1 CAMK1D RALA LAMA4 PTDSS1 IRAK4 RAMP3 VCP FGFR4 RASGRP1 CD36 FTL VASP VEGFB CXCL3 CAPNS1 CD40LG CSF1 ACACB FABP3 CRKL NCK1 GJA1 TF LIMS1 HLA-G PRNP LAMC1 IGFBP2 SOCS1 UTS2 PTPN6 PLCG1 RPN1 ARHGEF7 TNFRSF4 ARHGEF6 RAC1 SDC2 CD58 CTSH LEPR MIF MEN1 CDK6 AREG CCL2 PDK1 MYB STC2 SNAI2 DYNLT1 CANX MME CAMP CSRP1 TYROBP PGF ATG7 CD3G PLXNC1 NGFR PAK4 IRF1 TRIP6 COL5A2 HLA-C TNC CD19 SCGB3A1 IBSP CXCL12 PDGFRB ZBTB7B MAPK1 FER SELL PTPRA PPIB PSAP NPR3 KIT FLNA ACTB SEMA7A FURIN CTSL CHEK1 NCK2 ITGB1 CTTN COL12A1 LPL CTNNA1 PLPP3 HLA-A RASA1 PSMB1 IL11 PROS1 ENG CYBB PPP1R12B CD83 IL32 ELANE COL1A2 BMP1 OSMR PRKAA1 PSMA5 PAG1 PTEN EFNA1 CDKN2A JAG1 KCNA3 ITGAL STK17A CD22 PRKX NOTCH2 CCL3 TNFSF10 IL18 LGALS1 DKK1 COL21A1 LDLR GALC GATA3 BID MAP2K7 CLIC1 PIP4K2A KRT18 INSR HSPA1A TUBA1A CCR10 CCNB2 HLA-DPA1 S100A8 SEMA4A
